Source: Rummagene, which extracts columns of genes from supplementary tables. Genes are given as human symbols even where the study used another organism, and not in the table's order.

Genes (2279): A2M AADAC ABCA12 ABCA13 ABCA2 ABCB1 ABCB8 ABCC2 ABCC4 ABCG4 ABHD16B ABHD18 ABL2 ABRA ABRAXAS1 ABRAXAS2 ACAA2 ACACB ACAD11 ACAD9 ACADVL ACAT1 ACBD5 ACBD6 ACHE ACKR1 ACO1 ACOT13 ACP2 ACP4 ACSL1 ACSL4 ACSM3 ACTA2 ACTL10 ACTL8 ACTL9 ACVR1 ADAD1 ADAD2 ADAM18 ADAM30 ADCK5 ADD2 ADD3 ADGB ADGRB1 ADGRD2 ADH5 ADHFE1 ADIG ADM2 ADPGK ADRA2A AFG2A AGL AGMO AGPAT1 AGPAT5 AGTR2 AHI1 AHRR AK4 AK8 AKAP10 AKAP6 AKR1C3 AKT1 ALAS1 ALCAM ALDH1A1 ALDH1B1 ALG5 ALG9 ALKBH6 ALKBH8 ALS2CL AMER2 AMH AMTN ANAPC1 ANG ANKAR ANKFY1 ANKH ANKRD2 ANKRD27 ANKRD40CL ANKRD42 ANKRD62 ANXA4 ANXA5 AOC3 AP1M1 AP2A2 AP2B1 APBA2 APC APEH APH1A APLP2 APMAP APOBEC1 APOC1 APOE AQP10 AQP12A AQP6 AQP9 ARAF ARHGAP12 ARHGAP27 ARHGDIG ARHGEF16 ARHGEF19 ARIH2 ARL13A ARL5A ARMCX4 ARMCX5 ARNT ARPC5L AS3MT ASB1 ASB13 ASB18 ASB3 ASCL1 ASCL5 ASF1A ASIC4 ASPSCR1 ASZ1 ATE1 ATF2 ATF5 ATG14 ATG9B ATP11C ATP6V0D2 ATP8B1 ATP8B2 ATRN ATRNL1 ATXN2 ATXN3 AUP1 AVPR2 AWAT2 AXIN2 B3GALT4 B3GNT3 B3GNT8 B4GALT4 B4GALT7 B9D2 BAG2 BAG6 BAMBI BAP1 BARHL1 BARHL2 BARX2 BATF2 BBLN BBS4 BBS9 BCAN BCKDHB BCL2L13 BDKRB2 BEAN1 BEST3 BET1L BIK BIRC5 BLOC1S5 BLTP1 BLTP3A BLTP3B BMP8A BMS1 BORCS5 BORCS6 BORCS7 BPGM BPI BPIFA3 BPIFB3 BPY2 BRI3 BRK1 BRSK1 BSPRY BTBD16 BTBD8 BTNL3 BUB3 C10orf95 C11orf87 C14orf180 C15orf40 C19orf12 C19orf73 C1GALT1C1 C1QL2 C1QTNF1 C1QTNF5 C1RL C1orf116 C1orf35 C1orf50 C1orf54 C2 C20orf141 C2orf68 C3orf70 C5orf47 C6orf118 C6orf15 C6orf89 C7orf57 C8orf34 C9orf50 CA10 CA7 CABP5 CACNG1 CACNG8 CAGE1 CALCA CALCR CALML3 CALN1 CAMK1G CAMK2N2 CAMSAP3 CAP2 CAPRIN2 CAPS CAPSL CARD10 CARD9 CARNS1 CASD1 CASP6 CASR CAT CATIP CATSPER1 CBLL1 CCDC120 CCDC126 CCDC142 CCDC158 CCDC177 CCDC185 CCDC190 CCDC25 CCDC60 CCDC71 CCDC80 CCDC87 CCDC88A CCK CCL13 CCL17 CCL19 CCL22 CCL26 CCL27 CCND1 CCNG1 CCNP CCPG1 CD164 CD164L2 CD1A CD1E CD24 CD300LD CD302 CD81 CD99L2 CDC20B CDC40 CDC42BPG CDH17 CDH2 CDH22 CDH9 CDKN1B CDKN2B CDON CDRT4 CDS2 CDSN CEL CELA2B CEMIP CEP120 CEP170 CEP43 CEP78 CERS2 CERS6 CFAP100 CFAP107 CFAP144 CFAP276 CFAP45 CFAP46 CFAP52 CFAP65 CFAP73 CFAP74 CFAP92 CFAP95 CFAP97D1 CFH CGB1 CGB2 CGB5 CGB7 CHAMP1 CHAT CHCHD4 CHD1L CHD9 CHDH CHID1 CHIT1 CHMP4A CHMP4B CHMP4C CHP2 CHPT1 CHRNA7 CHRNB3 CHRND CHST10 CHST14 CIB3 CIBAR2 CIMIP1 CIMIP2C CIMIP5 CIMIP6 CLBA1 CLCN1 CLCN7 CLDN19 CLDN24 CLDN9 CLDND2 CLEC18A CLEC18B CLIC4 CLNK CLPS CLRN1 CLSTN3 CLVS1 CLVS2 CMTM6 CMTM7 CMTM8 CMTR1 CNGB1 CNGB3 CNNM2 CNNM3 CNPY1 CNPY3 CNPY4 CNTLN CNTN2 CNTN6 CNTROB COL11A2 COL13A1 COL23A1 COL27A1 COL4A6 COL5A3 COL9A3 COLEC12 COLGALT1 COMMD10 COMMD9 COMTD1 COPS8 COQ10A COQ4 COQ6 COX7B2 CPA3 CPLX1 CPNE6 CPNE8 CPS1 CPT2 CRABP2 CRACR2A CRACR2B CRBN CREBL2 CREM CRISP1 CRLS1 CRX CRYGN CSAG1 CSAG2 CSF3 CSH1 CSMD3 CSN3 CSNK1A1L CSNK1G3 CSNK2B CST1 CST11 CST2 CT45A1 CT45A2 CT45A3 CT45A5 CT45A6 CT47A1 CT47A10 CT47B1 CTAG1A CTBS CTF1 CTNNB1 CTNS CTRB1 CTSA CTSF CTSL CTSZ CUBN CUEDC1 CUL2 CUL5 CUL7 CWC22 CXCL10 CXCL16 CYB561 CYBRD1 CYP11B1 CYP11B2 CYP1B1 CYP26C1 CYP27A1 CYP2F1 CYP4V2 DAAM1 DACH2 DAND5 DAOA DAZL DBNDD1 DBX2 DCAF1 DCAF4L2 DCAF6 DCAF8 DCANP1 DCC DCLRE1A DCP1A DCP1B DCP2 DCPH1 DCPS DCX DDAH2 DDC DDN DDT DDX19B DDX52 DDX54 DEFA4 DEFA6 DEFB108B DEFB116 DEFB119 DEFB130A DEFB135 DEFB136 DEGS2 DELE1 DENND2C DERA DERL2 DET1 DEXI DGCR2 DGKI DGKQ DHDH DHODH DHX16 DHX30 DHX35 DIPK1A DIS3L2 DLG5 DLGAP3 DLK2 DLX3 DLX5 DMBT1 DMD DMRT2 DMXL2 DNAAF6 DNAAF8 DNAH10 DNAH12 DNAH3 DNAH9 DNAJB1 DNAJB14 DNHD1 DNPH1 DOC2A DOC2B DOHH DOK7 DPEP1 DPF3 DPH7 DPM3 DPPA5 DPY19L1 DPYSL2 DRC5 DRC8 DRD3 DRD5 DRG2 DSCAM DSTYK DTNB DTNBP1 DUSP21 DUSP29 DUX4 DYNAP DYNLRB2 DYNLT4 DYRK4 E2F3 ECD ECH1 ECHDC1 ECI2 EDC4 EDEM2 EEF1AKMT2 EFCAB12 EFEMP2 EFNA2 EFNA5 EGR2 EHD2 EIF2B5 EIF5 EIF5A2 ELAVL2 ELF2 ELFN2 ELP3 ENOX2 ENPEP ENTPD3 ENTPD8 EPB41L2 EPDR1 EPHA8 EPHB1 EPHX3 EPM2A EPN3 EPO EPX ERAP2 ERC1 ERCC3 ERICH3 ERMARD ERMP1 ERO1B ERVW-1 ESF1 ESPN ESRP1 ESRRA ESX1 ESYT1 ETV3L ETV7 EXD3 EXOC3L1 EXTL3 EYA4 EYS FAH FAHD2A FAIM2 FAM110B FAM110C FAM110D FAM120B FAM131B FAM131C FAM149B1 FAM167A FAM169A FAM174B FAM174C FAM178B FAM181A FAM181B FAM184A FAM185A FAM187B FAM194C FAM204A FAM20C FAM217A FAM24A FAM47B FAM53A FAM78B FANCD2OS FARS2 FAXDC2 FBRS FBRSL1 FBXL16 FBXL19 FBXL4 FBXL6 FBXO22 FBXO30 FBXO47 FCGRT FDPS FDX1 FER1L6 FERMT2 FERRY3 FGF16 FGF4 FGF6 FGF9 FHIP2A FIBCD1 FITM2 FKTN FLCN FLRT3 FLT3 FMNL2 FMR1NB FNDC11 FNDC3A FNDC8 FOXB1 FOXB2 FOXC1 FOXD4 FOXD4L1 FOXD4L3 FOXD4L6 FOXH1 FOXI1 FOXL1 FOXN4 FOXQ1 FOXR1 FREM1 FREM3 FRG2 FRG2B FRG2C FRMPD2 FRMPD4 FSCN2 FTHL17 FTL FUCA2 FUT1 FUT2 FUT3 FUZ FZD6 GABARAPL1 GABARAPL2 GABBR1 GABRA3 GABRA4 GABRA5 GABRA6 GAD2 GALC GALNT11 GALNT9 GALNTL5 GALT GANAB GAP43 GARIN1B GARIN3 GARIN5B GAST GATA1 GATB GBX2 GCFC2 GCLC GCNT2 GCNT3 GFI1B GFRA1 GGN GH1 GHITM GHR GHSR GINM1 GIPC1 GJA9 GJC2 GJD2 GJD3 GK GKAP1 GKN1 GLI4 GLIPR1L1 GLT6D1 GLT8D1 GLUD1 GLUD2 GML GNG10 GNL3L GNS GOLGA6L1 GOLGA6L2 GOLIM4 GOPC GOSR1 GPAM GPATCH1 GPHRA GPHRB GPM6A GPR119 GPR139 GPR149 GPR152 GPR153 GPR22 GPR3 GPR61 GPR62 GPR68 GPR87 GPRASP1 GPX4 GPX5 GPX6 GRAMD1A GRHL2 GRIA1 GRIK1 GRIP2 GRM5 GRM7 GSDMC GSDME GSTA5 GSTO2 GSTT2 GUCA1A GUK1 GUSB GYPB GZF1 H1-7 H2AB1 H2BC18 H2BC26 H3-4 H3C8 HACL1 HADHA HADHB HAPLN4 HAX1 HBS1L HCFC1R1 HCRT HCRTR1 HDAC3 HDC HDGFL1 HDHD2 HDHD5 HEMK1 HES2 HES7 HEXA HEXB HFM1 HGH1 HIBCH HIGD1B HIRA HLA-DQB2 HMBOX1 HMG20A HMGA1 HMGB4 HNMT HOATZ HOXA11 HOXB1 HOXD13 HOXD3 HPS4 HPSE HR HS3ST3B1 HS3ST4 HS3ST6 HS6ST3 HSD17B1 HSD17B11 HSD17B14 HSD17B4 HSD17B7 HSD3B7 HSF4 HTN1 HTR1A HTR1B HTR1D HTR4 HTR5A HYOU1 IBTK ICA1L ID1 ID2 ID3 ID4 IDH1 IFITM2 IFITM3 IFNA1 IFNA17 IFNA21 IFNA4 IFT38 IFT88 IGDCC3 IGF2R IGFL2 IHH IKZF2 IKZF5 IL11 IL13RA2 IL17A IL17D IL17F IL17RA IL17RB IL17RE IL20 IL25 IL38 IL4 IL6R IL9 ILK IMPG1 ING5 INHA INKA1 INSIG1 INSL6 INSM2 INTS5 IP6K1 IPO5 IQCF2 IQGAP1 IQSEC3 IREB2 IRX5 IRX6 ITGA5 ITGB1 ITGB5 ITGB6 ITIH6 ITPRID1 IZUMO2 IZUMO4 JADE1 JOSD1 JSRP1 JUP KCNA7 KCNB2 KCNC2 KCNC3 KCNF1 KCNG4 KCNH2 KCNJ14 KCNJ5 KCNK1 KCNK10 KCNK15 KCNK16 KCNN1 KCNT1 KCNT2 KCNV1 KCTD17 KCTD20 KERA KHDC3L KHK KIAA1586 KIAA1755 KIAA1958 KIF2B KIFC2 KIR2DS5 KISS1 KLC3 KLF11 KLF14 KLF17 KLHDC3 KLHDC7B KLHL22 KLHL23 KLHL35 KLHL5 KLHL7 KLHL8 KLK1 KLK14 KLK15 KLK6 KLK9 KMT5A KNDC1 KPLCE KPNA1 KRT26 KRT34 KRT37 KRT77 KRT79 KRT80 KRT86 KRTAP1-1 KRTAP1-3 KRTAP10-1 KRTAP10-12 KRTAP10-2 KRTAP10-6 KRTAP10-7 KRTAP12-2 KRTAP12-3 KRTAP15-1 KRTAP19-1 KRTAP19-2 KRTAP19-3 KRTAP19-6 KRTAP19-7 KRTAP2-1 KRTAP2-4 KRTAP20-1 KRTAP21-2 KRTAP23-1 KRTAP3-2 KRTAP3-3 KRTAP4-1 KRTAP4-11 KRTAP4-12 KRTAP4-2 KRTAP4-7 KRTAP4-9 KRTAP5-1 KRTAP5-11 KRTAP5-3 KRTAP6-1 KRTAP6-2 KRTAP6-3 KRTCAP3 L3MBTL3 LALBA LAMB2 LAMB4 LANCL3 LARP7 LCE1A LCE1D LCE1F LCE2A LCE4A LCN10 LCN2 LCN6 LCNL1 LDHAL6B LDLRAD2 LEFTY2 LEMD2 LEMD3 LENG9 LGALS13 LGALS2 LHB LHX5 LIMD1 LIN37 LIPA LIPH LLPH LMOD1 LPCAT3 LPGAT1 LPIN2 LRATD1 LRFN3 LRIG2 LRP1 LRRC18 LRRC32 LRRC52 LRRC53 LRRC58 LRRC71 LSS LTB4R2 LUZP2 LUZP4 LY6H LY6K LYRM9 LYSMD2 LZTR1 M6PR MACROH2A1 MADCAM1 MAGEA2 MAGEA3 MAGEA6 MAGEB3 MAJIN MAL MAN2A1 MAN2C1 MANEA MAP3K14 MAP3K19 MAP7D1 MAP7D3 MAPK15 MAS1L MATCAP1 MAZ MBLAC1 MBTPS1 MCCD1 MCF2L MCHR2 MCOLN3 MDFI MED23 MED7 MEGF8 MEIG1 MEIS3 MEP1A MEPE MERTK MESD MESP1 MESP2 METAP1D METTL14 METTL3 MFSD8 MGAT1 MGAT4B MGST1 MIA3 MICAL2 MICALL2 MICU1 MICU3 MID1 MIDEAS MIDN MINPP1 MIP MLC1 MMD2 MMEL1 MMP19 MMP21 MMP23B MMP26 MMP27 MMUT MNX1 MOB1B MOGS MON2 MORC1 MPDU1 MPG MPIG6B MPP4 MPPE1 MRGPRX1 MRGPRX2 MRM1 MRO MROH2B MROH6 MRPL14 MRPL35 MRPS25 MRPS31 MS4A2 MS4A3 MS4A5 MSANTD1 MSRA MSTO1 MSX1 MT-ND2 MT-ND6 MT3 MTA1 MTFR1L MTHFS MTRR MTSS2 MTX2 MUC12 MUC13 MUC2 MUC5B MUCL1 MVB12A MYBPH MYCBP MYCL MYEOV MYF5 MYH13 MYH8 MYO1A MYO6 MYO7B MYO9A MYO9B MYOD1 MYOZ3 MYRFL N4BP2L1 N4BP2L2 NAA16 NADK2 NAGA NALF2 NANOGP8 NANOS1 NANOS3 NAT1 NAXD NBPF1 NBPF10 NBPF11 NBPF14 NBPF15 NCOR1 NCOR2 NCR2 NCSTN NDFIP1 NDST4 NDUFAF5 NDUFS7 NECTIN4 NEK3 NEK4 NELFE NEO1 NEURL1 NEURL2 NEURL3 NEUROD1 NEUROD2 NEUROD6 NFRKB NFS1 NFYA NFYC NGB NHLH1 NHLRC2 NICN1 NID2 NIT1 NIT2 NKAIN1 NKD2 NKX3-1 NLK NLRP8 NME9 NMUR2 NNT NODAL NOL3 NOL9 NOS3 NOX3 NOXA1 NPAS4 NPBWR1 NPBWR2 NPEPPS NPFFR1 NPHP3 NPPA NPTXR NPW NPY5R NQO2 NR1H3 NR2C1 NRDE2 NRSN1 NSG2 NSUN5 NT5C1A NT5DC1 NT5DC4 NTN1 NUCB1 NUDT1 NUDT14 NUDT3 NUDT6 NUDT9 NUP210L NUP35 NUP43 NUP88 NUTM1 NYX OAZ3 OBP2B OCSTAMP ODF1 OGDHL OGFR OPALIN OPN1MW OPN1MW2 OPN5 OPRD1 OR10A2 OR10A3 OR10A5 OR10A7 OR10C1 OR10G9 OR10K1 OR10K2 OR10V1 OR10X1 OR10Z1 OR11A1 OR11H6 OR11L1 OR12D3 OR13C8 OR13F1 OR13J1 OR14A2 OR14C36 OR14J1 OR1A1 OR1A2 OR1C1 OR1D2 OR1L3 OR1L8 OR1M1 OR2A14 OR2A2 OR2A25 OR2A5 OR2AJ1 OR2AP1 OR2B2 OR2C3 OR2H2 OR2J2 OR2J3 OR2L13 OR2L2 OR2L5 OR2L8 OR2M5 OR2T12 OR2T2 OR2T29 OR2T33 OR2T4 OR2T5 OR2V1 OR2W1 OR4A47 OR4A5 OR4B1 OR4C12 OR4C13 OR4C16 OR4C45 OR4D11 OR4D2 OR4D5 OR4D9 OR4F17 OR4K15 OR4K2 OR4Q2 OR4S1 OR4X1 OR4X2 OR51L1 OR51M1 OR51V1 OR52A5 OR52E4 OR52H1 OR52N2 OR56A5 OR5AC2 OR5B12 OR5B17 OR5B3 OR5C1 OR5D13 OR5D18 OR5H1 OR5H14 OR5H15 OR5H2 OR5I1 OR5J2 OR5K2 OR5M3 OR5P2 OR5P3 OR5T1 OR5W2 OR6C3 OR6C6 OR6C65 OR6C74 OR6K6 OR6M1 OR6Y1 OR7D4 OR8B2 OR8B3 OR8B4 OR8B8 OR8D2 OR8H1 OR8J3 OR8K1 OR8K5 OR9G1 OR9Q2 ORC4 OS9 OSGEPL1 OSTC OTOA OTOF OTOL1 OTOP3 OTOR OTP OTUD6A OVOL1 OXCT2 P2RX2 P2RX3 P4HA1 P4HA2 PABPC3 PAEP PAIP2 PAK6 PALM2AKAP2 PANK4 PAPLN PASD1 PAX4 PCCA PCED1A PCK2 PCOLCE2 PCSK1N PCSK4 PDE3B PDE8A PDGFA PDIA6 PDK4 PDLIM1 PDSS2 PDZK1IP1 PEPD PEX26 PEX3 PEX5L PFKFB2 PGBD1 PGGT1B PGK2 PGLYRP4 PGM3 PGM5 PHC2 PHETA1 PHF10 PHF3 PHLDA2 PHYHD1 PHYHIP PI4KA PIDD1 PIERCE1 PIGL PIGO PIP PIP5KL1 PIWIL1 PJA2 PLA2G12A PLA2G15 PLA2G2C PLA2G2D PLBD2 PLCD4 PLCG1 PLCZ1 PLD3 PLD4 PLD5 PLEKHF2 PLEKHM3 PLIN4 PLK3 PLLP PLOD3 PLXNB3 PLXND1 PMAIP1 PNLDC1 PNMA5 PNO1 PODNL1 POGLUT1 POGLUT2 POGZ POLDIP2 POLR3C POLR3F POM121 POM121C POMT1 POMZP3 POU1F1 POU2AF2 POU2F1 POU4F1 POU4F3 PPFIA2 PPIL4 PPP1R14C PPP1R14D PPP1R15B PPP1R16A PPP1R1B PPP1R27 PPP2R2B PPP2R2D PPP2R5D PPP3CB PPP3R2 PPP4R3C PPP4R4 PPP6R2 PPT1 PRAMEF10 PRAMEF12 PRAMEF5 PRB2 PRB4 PRDM13 PRDX3 PRELID2 PRH1 PRIM2 PRKAB2 PROK2 PROKR1 PROKR2 PROM2 PROS1 PROX2 PRPF8 PRR15 PRR21 PRR32 PRRC2A PRRG2 PRRT1 PRSS2 PRSS22 PRSS3 PRSS37 PRSS38 PRSS41 PRSS48 PRUNE1 PRX PRXL2C PRY PSAP PSCA PSD2 PSG3 PSG4 PSG6 PSG7 PSG8 PSIP1 PSMB1 PSORS1C2 PTCD3 PTCRA PTER PTGER1 PTGFR PTH2 PTK6 PTK7 PTPN9 PTPRA PTRH1 PTX4 PUM2 PXT1 PYCR3 PYGL PYROXD1 PYY QDPR QKI QRICH1 QTMAN R3HCC1 RAB11FIP2 RAB32 RAB3C RAB3D RAB40AL RAB6C RABEP1 RABIF RACK1 RAD54L2 RAI2 RALY RALYL RAPGEF2 RAPSN RASGRF1 RBBP8 RBBP8NL RBL1 RBM38 RBM45 RBM48 RBMS3 RBMXL2 RBMXL3 RBP3 RCL1 RCVRN RDH8 REG3G REN REPS1 RET RFC1 RFPL3 RFT1 RFX3 RFX4 RGS11 RGS8 RHAG RHBDL1 RHOB RHOBTB1 RHOBTB3 RHOQ RHOT1 RHOT2 RHOV RHOXF2 RIF1 RIMBP2 RIOK3 RIPOR1 RIPPLY1 RIPPLY3 RMDN2 RMI2 RMND1 RMP64 RNASE9 RNF10 RNF115 RNF123 RNF130 RNF146 RNF148 RNF186 RNF187 RNF208 RNF39 RNFT1 ROM1 ROPN1L ROR1 RPL10 RPL7L1 RPN2 RPP30 RPRML RPS27 RPS27L RPS9 RPUSD4 RRAD RSBN1 RSPH4A RSPO2 RTP1 RTP5 RTTN RUFY4 RXFP2 RYR3 S100A6 S100PBP SAAL1 SAC3D1 SACK1A SACK1C SACK1E SACK1F SALL2 SAMD10 SAMD7 SANBR SAPCD1 SAT2 SBK1 SCAF1 SCAP SCARB1 SCARB2 SCARF1 SCCPDH SCGB1C1 SCGB2A2 SCGB3A2 SCLY SCN3B SCN9A SCNN1D SCRG1 SCRIB SCRT1 SCT SDC3 SDCBP SDR39U1 SDS SEC14L5 SEC23A SEC23IP SEC24B SEC24D SEL1L SEL1L2 SELE SELENON SEMA4A SEPSECS SEPTIN4 SERGEF SERINC1 SERPINA12 SERPINB10 SERPINE1 SERTAD4 SESTD1 SETD1A SETD1B SFMBT1 SFRP1 SFTPA1 SFTPA2 SFTPB SFTPC SFTPD SGK3 SGSH SH2B2 SH3BP1 SH3GL2 SH3GLB2 SHC3 SHCBP1L SHISA2 SHISA6 SHLD2 SHPK SHPRH SHROOM4 SIDT2 SIGLEC6 SIK2 SIL1 SIMC1 SIN3A SIRT1 SIRT4 SIX6 SKIC2 SKIC8 SKOR1 SKP2 SLC10A2 SLC10A6 SLC12A3 SLC12A4 SLC12A5 SLC16A1 SLC16A10 SLC16A11 SLC16A4 SLC16A8 SLC18A1 SLC1A6 SLC22A24 SLC22A5 SLC23A2 SLC24A2 SLC24A4 SLC25A1 SLC25A13 SLC25A15 SLC25A20 SLC25A30 SLC25A44 SLC25A46 SLC25A48 SLC26A11 SLC26A3 SLC26A9 SLC27A2 SLC28A3 SLC29A1 SLC2A4 SLC30A3 SLC34A3 SLC35A1 SLC35A5 SLC35B4 SLC35D2 SLC35E3 SLC37A4 SLC38A5 SLC39A1 SLC39A14 SLC39A8 SLC3A2 SLC43A1 SLC46A1 SLC47A1 SLC49A3 SLC4A2 SLC51B SLC5A7 SLC5A8 SLC60A2 SLC67A2 SLC6A18 SLC6A8 SLC7A11 SLC9A6 SLC9B2 SLCO1C1 SLCO2A1 SLCO4A1 SLCO5A1 SLIT3 SLX9 SMAD2 SMAD4 SMAD9 SMC3 SMCO1 SMCP SMIM21 SMIM23 SMNDC1 SMPD1 SMUG1 SNIP1 SNRNP27 SNRNP48 SNUPN SNX10 SNX13 SNX14 SNX2 SNX30 SNX31 SOCS1 SOD2 SOFU1 SOHLH1 SORCS2 SOX10 SOX18 SOX21 SOX3 SP3 SP4 SP6 SP7 SP9 SPACA1 SPACA3 SPACA9 SPACDR SPANXA2 SPANXB1 SPATA20 SPATA3 SPATA31A7 SPATA31D1 SPATA31H1 SPATA33 SPATA4 SPDEF SPEF1 SPEM1 SPEM2 SPIN3 SPINK4 SPINT1 SPMIP8 SPNS1 SPPL2A SPPL2C SPRED3 SPRR4 SPSB4 SPTBN1 SPTSSB SRCIN1 SRPK3 SRRD SRSF8 SSR1 SST SSTR2 SSTR3 ST3GAL3 STAR STARD13 STARD3 STARD4 STARD9 STK25 STOM STRA8 STT3A STX3 STX8 STXBP5L STYX SUGCT SUN3 SUN5 SUPT3H SURF1 SUSD4 SV2C SYCP2L SYMPK SYNGR3 SYPL2 SYT15 SYT6 SYT8 TAAR1 TAAR8 TAB2 TAC3 TACR3 TACSTD2 TADA1 TAF4 TAF8 TAFA1 TAFA4 TAFA5 TAGLN TAGLN2 TAMM41 TANK TARBP2 TAS1R2 TAS1R3 TAS2R10 TAS2R13 TAS2R14 TAS2R19 TAS2R20 TAS2R31 TAS2R39 TAS2R46 TAS2R50 TBC1D15 TBC1D21 TBC1D26 TBC1D28 TBC1D2B TBC1D9B TBCB TBCEL TBPL2 TBX22 TBX6 TBXT TCF15 TCN2 TCP10L TCP11 TEFM TEKT2 TENM1 TEX13A TEX13B TEX26 TEX29 TEX47 TFAP2A TFAP2C TFAP2E TFB1M TFF1 TGDS TGM6 TGS1 THBS3 THNSL1 THOC5 TIAL1 TIGD2 TIMP1 TIMP3 TINAG TJP3 TK2 TKTL2 TLN2 TM4SF19 TM9SF1 TMC1 TMCO6 TMEM115 TMEM120A TMEM131 TMEM132D TMEM147 TMEM158 TMEM179B TMEM181 TMEM192 TMEM207 TMEM242 TMEM245 TMEM248 TMEM259 TMEM35A TMEM37 TMEM38B TMEM89 TMEM91 TMEM95 TMEM98 TMPRSS12 TMPRSS7 TMSB10 TMTC2 TNFRSF10B TNFRSF10D TNFRSF4 TNMD TNN TNNI2 TOB2 TOMM20L TONSL TOP3A TOP3B TOPAZ1 TOR1AIP1 TOR4A TP53I11 TP53TG3 TPGS1 TPM1 TPMT TPP1 TPP2 TPR TPRN TPSAB1 TPTE2 TRAF6 TRAM2 TRARG1 TRDMT1 TREX2 TRIAP1 TRIL TRIM33 TRIM40 TRIM47 TRIM49 TRIM49D2 TRIM5 TRIM51 TRIM68 TRIML2 TRMT11 TRMT2A TRNT1 TRPM5 TRPM7 TRPV5 TSC22D1 TSHB TSKS TSPAN16 TSPAN4 TSPO2 TTC17 TTC21B TTC24 TTC28 TTC31 TTC33 TTC38 TTC7B TTC9 TTC9B TTPAL TUB TUBA4B TUBB4B TUBB8 TUBE1 TUBGCP2 TUBGCP3 TUT4 TXNDC15 TXNDC9 TYR U2AF1L4 UBE2L3 UBE4A UBL7 UBR4 UBTD1 UBTFL1 UBXN2A UCHL1 UCK1 UCN UCN2 UFD1 UIMC1 ULK2 UNC5A UNK UPK3A USP17L2 USP19 USP29 USP34 VAC14 VCX VCX2 VCX3A VCX3B VCY VIM VIT VKORC1 VLDLR VMA12 VMAC VN1R3 VN1R5 VPS26B VPS28 VRK2 VRTN VSIG8 VWA3B VWA5B1 VWA8 VWC2L WASHC1 WASHC4 WDR11 WDR36 WDR38 WDR59 WDR6 WDR64 WDR70 WDR90 WDSUB1 WFDC10A WFDC11 WFDC12 WFDC3 WFDC5 WFIKKN2 WHRN WNT16 WNT3A WNT8B WNT9B WSB1 XCR1 XPNPEP1 XRN2 YBX2 YIF1B YOD1 YTHDC2 YWHAZ ZAN ZAR1 ZBTB44 ZBTB47 ZC3H12A ZC3H12B ZC4H2 ZDHHC11 ZDHHC6 ZDHHC7 ZFAND4 ZFP14 ZFP64 ZFP82 ZFTRAF1 ZIC1 ZIC4 ZKSCAN8 ZMAT4 ZNF133 ZNF143 ZNF181 ZNF185 ZNF197 ZNF207 ZNF236 ZNF25 ZNF286A ZNF30 ZNF32 ZNF337 ZNF345 ZNF354B ZNF354C ZNF37A ZNF382 ZNF383 ZNF385C ZNF420 ZNF441 ZNF445 ZNF451 ZNF461 ZNF527 ZNF529 ZNF546 ZNF566 ZNF567 ZNF570 ZNF580 ZNF592 ZNF599 ZNF615 ZNF628 ZNF671 ZNF687 ZNF696 ZNF699 ZNF705D ZNF76 ZNF774 ZNF775 ZNF780A ZNF790 ZNF792 ZNF850 ZNF875 ZP4 ZPBP2 ZPR1 ZSCAN21 ZSCAN5B ZSWIM4 ZXDC ZYG11B
Column: oncotarget-05-3579-s001.xlsx-baseline-Gene_Symbol

Paper: PMC4116504
